Paper: PMC9732939
Source: Rummagene, which extracts columns of genes from supplementary tables. Genes are given as human symbols even where the study used another organism, and not in the table's order.

Column: DataSheet_1.doc-1-TNF-related_genes
Caption: **Figure S1**  Click here for additional data file
Genes (9): CD40, EDAR, LTBR, TNFRSF10B, TNFRSF12A, TNFRSF18, TNFRSF25, TNFSF11, TNFSF4

Column: DataSheet_1.doc-1-TNF-related_genes_1
Caption: **Figure S1**  Click here for additional data file
Genes (9): CD40LG, FAS, NGFR, TNFRSF10C, TNFRSF13B, TNFRSF19, TNFRSF4, TNFSF13B, TNFSF8

Column: DataSheet_1.doc-1-TNF-related_genes_2
Caption: **Figure S1**  Click here for additional data file
Genes (9): CD70, FASLG, RELT, TNFRSF10D, TNFRSF13C, TNFRSF1A, TNFRSF8, TNFSF14, TNFSF9

Column: DataSheet_1.doc-1-TNF-related_genes_3
Caption: **Figure S1**  Click here for additional data file
Genes (8): EDA, LTA, TNF, TNFRSF11A, TNFRSF14, TNFRSF1B, TNFRSF9, TNFSF15

Column: DataSheet_1.doc-1-TNF-related_genes_4
Caption: **Figure S1**  Click here for additional data file
Genes (8): EDA2R, LTB, TNFRSF10A, TNFRSF11B, TNFRSF17, TNFRSF21, TNFSF10, TNFSF18
